Source: Rummagene, which extracts columns of genes from supplementary tables. Genes are given as human symbols even where the study used another organism, and not in the table's order.

Genes (16): CBX4, MUL1, ZBED1, UBA2, KIAA1586, ZNF451, PIAS1, RNF212, TRIM28, PIAS2, PIAS3, AURKB, RANBP2, NSMCE2, PIAS4, EGR2
Column: mmc2.xlsx-Table_S2_-_siRNA_screen-Unnamed_1

Paper: PMC12145850
